Paper: PMC7114091
Gene lists read by software from the paper's tables and supplementary files (Rummagene). Names were converted to human gene symbols, whatever the organism studied; row order is not kept.

Column: main.nxml--Target_1
Caption: of catumaxomab by regulatory agencies. Those formats currently in clinical trials are listed in **Table 2**  rbsAbs in clinical trialsEGFRErbB2CD19CEAMelanoma-associated proteoglycanEpCAMIL-4CD30TNF
Genes (5): IL4, TNFRSF8, EGFR, TNF, CD19
